Paper: PMC11417342
Gene lists read by software from the paper's tables and supplementary files (Rummagene). Names were converted to human gene symbols, whatever the organism studied; row order is not kept.

Column: mmc4.xlsx-Table_S3-Table_S3_The_list_of_dependency_genes_enriched_in_rhabdomyosarcoma_from_DepMap_Related_to_Figure_3
Genes (381): CEP95, KCNA3, KRT4, TSEN54, SLC5A7, ADAMTS15, CSTF2T, CCND1, MARCO, TSPAN13, MACC1, GPRC5B, ALKBH8, UBN1, GABRB3, THBS3, METTL1, SETBP1, GTPBP1, NUTM2D, BHLHA15, POFUT1, TCHH, C3orf38, ARFGEF1, ARF5, ARNT2, GJA10, GATAD2A, SF3B1, FGF8, PAX3, VCPKMT, MOBP, CABIN1, MGST1, OR52I1, KLLN, EMC4, CLCN6, PATE4, ATF7IP2, COL9A2, SPIB, MOGAT3, GPATCH3, MYCL, VPS4A, GLYR1, MBD3, PSMC3, DQX1, SDCBP, AHCYL2, OXSM, RBX1, POU2F1, KBTBD8, AMFR, EPN2, CASP9, PITX2, B4GALT1, MORF4L1, NCOA1, TTC23L, CREB5, HMBS, DENND11, LGALS3, LAMP3, KAT5, ZBTB8B, UBL4A, TBC1D3H, MSL2, RFPL3, GSDMB, MGRN1, LUZP1, LRRN2, MAPK14, KCNJ14, FIBP, RPP25L, ADRA1B, DNA2, FOXS1, CCDC14, LARS1, VPS8, SERPIND1, MYC, SMARCAL1, WASHC2C, B3GNT7, ZIC1, NID2, AGXT, IPPK, COPZ1, CABS1, SRD5A3, TNKS, DNASE1, MNAT1, EMC8, CCSAP, MAP3K21, CDK16, SGSM3, CFAP95, SLC15A1, SIRPD, ZNF410, DCAF4L1, GSK3A, PKD1, PEMT, KPNA5, IRS1, CHST7, MYF5, ZNF747, BLVRB, MUCL3, NXT1, HDAC2, SULT1C3, KIRREL2, CHD7, LMO4, OGA, SLC30A9, CEBPG, SNAP25, ABCA1, MYOG, IGFBPL1, RUNX2, CDH16, BRD3, CCER2, CALM1, BCL2L14, PHF5A, CCN4, SEMA4C, HHAT, FKBP3, CCDC177, NFIX, TACSTD2, PSMD7, MYCN, DNAAF5, DDX6, B3GAT3, HSD17B12, CHAF1B, ELF5, SPATA31A6, STT3A, TRPM5, OR4K13, KAT2B, SETD7, GABRG1, SELENOO, H2AC12, SELENOI, RRM2, RPS6KC1, MAP3K6, NR1H4, FASTKD2, FANK1, GRTP1, PRMT7, MAP3K20, DNAI3, CHDH, FANCM, ARR3, QKI, GEM, HIKESHI, ACSM1, OPRD1, HS6ST2, MECR, TEX36, HES1, RUFY1, MYOD1, ANK1, PROX1, VSX1, PUM1, NNAT, POP7, NF2, OIP5, FMR1, TUBE1, CERS5, MAP3K4, PDZRN4, NRG1, SH3RF2, SGK3, EMC6, RNF32, SPATA19, RAD21, IGF1R, ABCB6, EMC3, GNG2, ZNF577, KRT24, EME2, RAN, FIRRM, RBM12, SLC18A2, ACBD4, ATG12, POMC, CEP78, IL31, FBXW7, HOXC8, ANKH, MMGT1, PPP3R2, STRADB, TCF12, EMC2, ITGA1, NECTIN1, SASH1, ITGB7, RAB27A, NBEA, COIL, ARHGAP31, RRH, ZCCHC3, IFT140, MUC20, BLVRA, SERPINB10, RNF7, PTGR2, ZBTB18, APOBEC3A, TSLIG3B, SLC1A5, AQP4, MLXIPL, MEGF10, STAT2, PPP2R5E, ITGB2, HNRNPK, ZBED6, PUS3, EPHA7, DDX1, PI16, CAMK2N1, DIP2A, RAPGEF4, NR2C2AP, TIMCC, NUTF2, IRX1, ANKRD17, ST6GALNAC2, RPP40, ATP9B, NR5A2, ACTL6A, CCL15, GJA1, SLC25A4, SMAP2, ID3, SPART, MAGEC2, MAL2, MTA1, DCTD, PIGP, SRSF8, SOX8, TXNRD1, DPF2, WIPF2, OR51E2, IL23R, KCNK13, ZNF10, LFNG, TFAP2B, CUX1, MAP7D2, UBASH3A, PELI3, ANXA3, ARL3, EMC1, PPP1R35, CABP1, CA8, FOXO1, PIPOX, RUVBL2, RPUSD4, SIRT6, SERPINI1, CLMP, TAF6L, SETD5, PDE5A, NUMB, ALDH16A1, PTPN2, GLUD1, TXK, CENPX, MYL3, TONSL, ZEB2, SERPINB13, ENTPD1, CCNT2, DOCK11, RUVBL1, SLC30A10, FFAR3, FAM174B, MADCAM1, PAX7, HMMR, TCP1, ATL2, HHIP, STX1A, ARL13A, COX7A2L, FER1L6, GSTO2, TBCD, TTC17, CTU2, CARD14, ACSL3, NHLH2, UBE2Q1, HSPE1, SLC25A37, NADSYN1, PECAM1, RBBP4, RPL37, WDR75, RAB21, PDK1, H1-1, DLL1, CFH, OSGEP, PYROXD2, GPSM2, RHBG, SULT1C2, TTL, OMD, ST3GAL4

Column: mmc5.xlsx-Table_S4-Unnamed_5
Genes (89): PTPRB, POLD1, POLE, CIC, EXT1, CD3G, EXT2, MSI2, PLCG1, TAP2, TSC2, PIK3CA, PRKDC, SYK, FAP, KRAS, NOTCH1, MYH9, TSHR, HRAS, FGFR4, TFRC, NCF1, ERCC3, KMT2D, FBXW7, CANT1, MYOD1, TCF3, CTNNB1, RRAS2, RELN, VPS45, USP7, SUFU, SPECC1, RARA, IL6ST, JMJD1C, NUP214, NRAS, TP53, C5, EPS15, MYLK, MYCN, TRRAP, CHEK2, BLM, FRMPD1, PLXNA2, RANBP2, ANK1, AIP, CHN1, HSP90AB1, NSD1, MLPH, ATR, FAT1, SETBP1, NEXN, IGF2R, PCM1, BCL3, SBF2, TRIM28, C3, COL2A1, FLI1, MET, NBN, AXIN1, CLTCL1, NCOR1, PTPRK, SMAD3, ACVR2A, RUNX1, RNF213, ELL, TTN, MUTYH, NPAT, FLCN, ARID1A, TYK2, ATM, MSH2

Column: mmc6.xlsx-Table_S5-Unnamed_5
Genes (28): FAT1, TP53, PLXNA2, ARID1A, TRRAP, TFRC, COL2A1, ATR, PTPRB, ANK1, EXT2, NOTCH1, HRAS, RUNX1, MYH9, PTPRK, MYOD1, TSC2, NRAS, SUFU, CENPF, RNF213, CANT1, JMJD1C, BCL3, NUP214, RELN, SBF2

Column: mmc8.xlsx-Table_S7-Table_S7_Gene-compound_associations_predicted_by_oncoPredict_in_RMS_PDCs_Related_to_Figure_6
Genes (28): PLXNA2, TSC2, KANK1, TRRAP, BCL3, ARID1A, SBF2, CENPF, NUP214, MYH9, ATR, PTPRB, JMJD1C, TP53, CANT1, MYOD1, EXT2, SUFU, NOTCH1, TFRC, HRAS, RNF213, ANK1, RELN, RUNX1, NRAS, FAT1, PTPRK

Column: mmc9.xlsx-Table_S8-Table_S8_Primer_sequences_for_identification_of_RMS_PDCs_Related_to_Figure_2
Genes (5): GAPDH, MYOG, MYF5, MYOD1, DES
